Paper: PMC9976410
Source: Rummagene, which extracts columns of genes from supplementary tables. Genes are given as human symbols even where the study used another organism, and not in the table's order.

Column: 12859_2023_5198_MOESM2_ESM.xlsx-Table_S1-Table_S1_DEGs_between_resident_and_infiltrated_macrophages_in_human
Caption: they were expressed in ribosomes and lysosomes (FDR-adjusted, P-value < 0.05) [15] (Additional file **2**)  Additional file 2. Supplementary Tables. Table S1. DEGs between resident and infiltrated macrophages in human. Table S2. DEGs between resident and infiltrated macrophages in mouse. Table S3. DEGs between resident and infiltrated macrophages in rat. Table S4. Enriched pathways of DEGs upregulated in resident macrophages. Table S5. Enriched pathways of DEGs upregulated in infiltrated macrophages. Table S6. DEGs between resident and infiltrated macrophages in at least one of the studied species (human, mouse, and rat) and with one-to-one orthologs across the studied species. The DEGs are shown with human gene symbols. Table S7. Regulons and the corresponding attributes in renal macrophages in human. Table S8. Regulons and the corresponding attributes in renal macrophages in mouse. Table S9. KEGG enrichment of TFs which belong to regulons with stronger evolutional conservation in infiltrated macrophages. Table S10. KEGG enrichment of TFs which belong to regulons with weaker evolutional conservation in infiltrated macrophages. Table S11. GO enrichment of TFs belonging to regulons which are preferably active in C4C6 branch. Table S12. GO enrichment of TFs belonging to regulons which are preferably active in C0 branch. Table S13. Cellular crosstalk between resident and infiltrated macrophages in human. Table S14. Cellular crosstalk between resident and infiltrated macrophages in mouse. Table S15. Common regulon pairs in human and mouse where regulons show comparatively high correlation with each other (|r| > 0.3)
Genes (290): CLEC12A, RPL35A, RPS18, TSPAN14, CCL3, STXBP2, RGS19, MS4A7, ZNF706, UNC119, COX7A2, RPS17, B2M, ARHGDIB, HLA-DOA, ASAH1, DNAJB1, PLSCR1, KLF2, CTSC, UCP2, PLD4, HSPA1B, NAMPT, LRRFIP1, PHACTR1, OTULINL, SPN, HIF1A, HLA-DMA, CREM, RPS28, RPL3, MTPN, SLC2A6, RPL36A, LIMD2, PRKCB, APOE, CAPG, NINJ1, BASP1, LDHB, TMEM156, GRN, ZEB2, RNH1, RABGAP1L, YWHAH, ARPC3, CD55, PSME2, EVI2B, RHOC, CXCL16, CAMK1, BID, POU2F2, CDKN1C, CD48, BIN2, DNAJA1, C1QC, ISG15, FCGR2B, MGST2, RPLP2, ZFAND5, SLC11A1, SPINT2, RIPOR2, ARPC2, PSMB8, TPT1, PYCARD, ZFP36L2, PLIN2, TLE4, ABRACL, TCIRG1, NACA, SKIL, MYO1G, PKIB, MT-CO1, HMGN1, RGS10, CD79B, KLF4, MYL6, RNF144B, AXL, RPL32, SOD1, C1QB, MT-CO2, CSTB, HERPUD1, TM6SF1, FILIP1L, ADM, RPL18, CD9, SPI1, RPS15, RPS21, LMNA, AKR1B1, CD300A, SH3BGRL3, PLAC8, LSP1, CASP1, CLEC5A, CCNL1, CRIP1, C3, GCH1, HCK, TKT, ATG3, SAMSN1, IRAK3, GPR34, ELOB, FKBP1A, CEBPB, CORO1A, UBC, RPS8, IL13RA1, DBI, CAPZA1, RAC2, RGCC, RPS27A, RHOA, ARPC1B, RPL38, TCF7L2, LTA4H, CPPED1, LY86, ALDOA, SRSF5, SRGN, RAC1, CDC42, VAMP5, CALM2, SYTL1, NAAA, ZFAND2A, EMP3, PSMB9, CD14, GRK6, RPL30, FLNA, S100A10, CTSB, NAP1L1, C19orf38, ANXA2, GPR183, GPX1, AIF1, SEPTIN9, TPPP3, ERICH1, ACTB, TNF, OAZ1, NFKBIZ, DRAP1, S100A11, LCP1, S100A4, SPP1, GSTK1, SLC7A7, FGR, H3-3A, SGK1, CST3, IL18, SAT1, C5AR1, BCL2A1, WSB1, RNASET2, LITAF, ARHGAP18, CUX1, OGFRL1, LYN, FCGRT, AKAP13, PPDPF, MAPKAPK3, TBCB, PSME1, ARL4A, PRELID1, CNIH4, CFP, SIDT2, FCER1G, ADGRE5, GSN, HSPD1, ITM2B, LYST, ADA, DENND10, FAM110A, RPS19, RGS1, CFL1, GMFG, WARS1, HSPH1, CYTIP, RPL29, MEF2C, LGALS3, RAP1B, TSC22D3, ALOX5AP, CD63, EIF4E2, BRI3, CAPZB, ALDH2, TMEM14C, CYBB, PPA1, PPP1CA, LRRC25, SOD2, MYD88, HK3, EEF1B2, RPS5, MSR1, BTG1, CALHM6, RPL19, RPS6, PTP4A2, CSF2RA, SLC31A2, TREM2, RPS3, VASP, RPL11, PEA15, RASGRP2, CTSH, RALB, MRC1, ARPC5, CD81, CD74, TPM4, PTPN6, LGALS1, PPP1R15A, DUSP1, RPL13, PSAP, PPT1, IFITM3, TSPO, ENY2, NDRG2, IL1R2, LTC4S, FCGR3A, S100A6, PTPRC, ABI3, HMOX1, PSMA4, CTSS, RARA, HES1, MTSS1, KCNJ2, PGK1

Column: 12859_2023_5198_MOESM2_ESM.xlsx-Table_S7-Table_S7_Regulons_and_the_corresponding_attributes_in_renal_macrophages_in_human
Genes (361): TRPS1, ZNF324, CEBPZ, KLF8, TF, VENTX, BHLHE41, ETV2, NR2C1, ZNF813, ZNF513, USF2, ZNF740, FOXN3, NFIA, ZNF594, ZBTB7A, KLF12, ZNF441, IRF3, SMC3, RXRA, NCALD, MXD4, NFE2L2, ZNF146, ZNF691, IKZF1, ZEB1, CREB3L4, FOXJ2, FOXO1, XBP1, ATF1, ETV5, ELK3, ZC3H11A, SRF, MXD1, MYBL1, E2F4, NFIL3, ELF4, STAT6, SPIB, JUNB, ZNF471, ZNF274, ZKSCAN8, SIN3A, MLX, KLF9, ZNF410, ZNF227, ZNF613, PKNOX1, ZNF616, NFKB2, NFKB1, SP3, ESRRA, EP300, CEBPA, TBX19, TAF7, ZNF160, DNMT1, KDM5A, GFI1, ZFX, TBX21, HDAC2, TCFL5, POLR2A, FOSB, ZNF561, SOX15, SREBF1, THAP12, PPARD, ZNF821, NR1D1, ZNF16, MAX, ZFP1, PML, THRA, CEBPE, SNAI1, TGIF1, ZNF544, FOSL1, NRF1, ZNF396, MEF2C, SP4, GTF2F1, IRF1, CEBPB, ZNF143, FOXP1, TCF7, MAFF, ATF6, HIVEP3, NR2F6, GMEB1, MYC, BCL11B, BATF, DNMT3A, ZNF41, E2F3, RFX5, HOXA1, HSF2, ATF4, NFE2L3, ZNF136, UBP1, CARF, SP1, BRF2, VEZF1, MAF, RBBP5, HOXA5, ZNF195, MXI1, EGR1, DDIT3, HIVEP2, ZNF81, SIRT6, MZF1, ARNT, RARA, ZNF362, CTCF, ETS1, TFAP4, AKR1A1, MBD1, R3HDM2, FLI1, RUNX2, RBPJ, POU2F1, SPI1, AEBP2, ZNF429, USF1, CEBPD, ZMIZ1, MGA, KDM5B, ZNF665, ATF3, GRHL1, ZNF671, SMARCC1, EGR4, ID1, EGR2, NR3C1, ZBTB16, FOXK2, TCF7L2, PPARG, IRF4, KLF5, ZNF358, ZNF34, HIVEP1, CPSF4, NR2C2, DBP, ETV3, CLOCK, ELF2, ZNF319, TCF3, ZNF66, ARID5B, STAT1, TEF, STAT2, FOXJ3, EZH2, XRCC4, STAT5A, HCFC1, RXRB, GTF2B, RREB1, TFCP2, TCF12, KLF13, TFEC, THAP1, ZNF600, CHD1, FOXP4, IRF5, CREB1, MYB, BHLHE40, THRB, RUNX1, EGR3, MXD3, TGIF2, NFIX, GLI4, CHD2, SP100, ZBTB7B, BCL3, ZNF597, GABPB1, JUND, PSMD12, ZSCAN9, NFE2, STAT5B, RFX1, REST, ETS2, HSF1, YY1, SP2, RARG, RAD21, CREBL2, RFXAP, ELK4, IRF2, ZNF467, MEF2A, AHR, ZNF385D, ZNF444, ZNF225, TFEB, CEBPG, SUPT20H, ZNF460, NELFE, ZNF76, TBL1XR1, CREB3, ERF, THAP11, KLF2, HOXB2, STAT3, OSR2, BRCA1, KLF11, RELA, RELB, ZNF627, BACH1, GTF2A2, RUNX3, ZBTB3, HINFP, ZFY, ZBTB17, MAFG, BRF1, RCOR1, UBTF, CREM, KLF6, SREBF2, PHF8, ZNF569, TFE3, ELF1, ZNF202, FOXN2, ZNF654, SOX6, MTA3, FOSL2, BPTF, HDAC6, ZNF84, ETV6, JUN, PRDM1, GTF3C2, E2F1, FOS, NKX3-1, ZBTB33, IRF8, MAFK, HHEX, MNT, ZNF629, SMARCC2, BATF3, IRF9, NFATC2, ZNF583, HBP1, BCL11A, NFIC, HES6, E2F6, NFAT5, ZXDB, HDAC1, PBX3, SMARCA4, ZNF33A, POLR3A, MAZ, IRF7, PPARA, ATF7, ZNF771, TBP, GMEB2, ZNF554, ZSCAN5A, NFATC1, KLF16, TFDP1, FOXO3, PATZ1, MAFB, FOXK1, TAF1, MLXIPL, ZNF208, ZNF552, NFYB, CRX, ATF6B, EOMES, ZNF189, STAT4, TCF4, REL, SAP30, RFX3, ZNF219, ELK1, ZNF736, ZNF528, GABPA, JDP2, ZBTB18, KLF7, ARID3A, NR1H3, BCLAF1, NFYA

Column: 12859_2023_5198_MOESM2_ESM.xlsx-Table_S13-Table_S13_Cellular_crosstalk_between_resident_and_infiltrated_macrophages_in_human
Genes (29): LTB, PTPRC, CD47, LILRB1, MIF, ICAM1, LILRB2, VSIR, PTGER4, LGALS9, RPS19, TNFRSF1A, LILRA4, TNFRSF14, HLA-C, FPR2, TNFSF13B, SPN, FFAR2, CD44, SELPLG, CD52, TNFRSF1B, PILRA, ALOX5, ADGRE5, SORT1, TNF, ANXA1

Column: 12859_2023_5198_MOESM2_ESM.xlsx-Table_S13-Unnamed_1
Genes (35): MIF, ANXA1, HBEGF, FAM3C, CD99, APP, ICAM1, VSIR, CCL4L2, FPR3, FPR1, MRC1, TNFRSF1B, TNF, AREG, GRN, SIGLEC10, ALOX5AP, CD1D, CD55, SPP1, BST2, HLA-F, SLC1A5, CD44, SORL1, HLA-DPB1, LTBR, HAVCR2, C5AR1, SELL, TNFRSF1A, CD74, CD47, SIRPA

Column: 12859_2023_5198_MOESM2_ESM.xlsx-Table_S14-Table_S14_Cellular_crosstalk_between_resident_and_infiltrated_macrophages_in_mouse
Genes (21): PTPRC, CCL3, LGALS9, IL1B, TNFRSF1B, SORL1, APP, CD40, SEMA4D, CD44, C3, TNFRSF1A, ICAM1, TNFRSF13B, CD47, COPA, MIF, HAVCR2, NAMPT, LRP1, RPS19

Column: 12859_2023_5198_MOESM2_ESM.xlsx-Table_S14-Unnamed_1
Genes (14): LGALS9, ADRB2, SPN, C3AR1, MRC1, GRN, C5AR1, SLC1A5, TNFSF13B, CD74, SIRPA, P2RY6, CCR5, CD72
